Paper: PMC11802930
Gene lists read by software from the paper's tables and supplementary files (Rummagene). Names were converted to human gene symbols, whatever the organism studied; row order is not kept.

Column: 41598_2025_Article_89020.nxml-Table_4-Unnamed_0
Genes (18): ACE2 ASB11 ASB9 BMX CNKSR2 CYBB CYLC1 MAP3K15 MBTPS2 PCYT1B PHEX PIR PJA1 POLA1 RPS6KA3 RPS6KA6 ZFX ZNF711

Column: 41598_2025_Article_89020.nxml-Table_4-Unnamed_2
Genes (19): ADGRG2 AP1S2 APOO ARX BCLAF3 CDKL5 H2AL3 OPHN1 PCDH11X PDHA1 PDK3 PNPLA4 PRRG1 RS1 SH3KBP1 SMPX SRPX STARD8 VEGFD

Column: 41598_2025_Article_89020.nxml-Table_4-Unnamed_4
Genes (19): CA5B CHM CLTRN DYNLT3 EFNB1 EIF2S3 GRPR HDX HIGD1A LANCL3 OTC PHKA2 PIGA POU3F4 PPEF1 SMS STS SYTL5 YIPF6

Column: 41598_2025_Article_89020.nxml-Table_5-Gene
Genes (25): ACE2 AP1S2 APOO ASB9 BMX CHM CNKSR2 CYBB EFNB1 EIF2S3 KLHL15 LANCL3 OPHN1 PDK3 PIGA PIR PNPLA4 POLA1 RPS6KA6 SRPX STS YIPF6 ZFX ZNF711 ZRSR2

Column: 41598_2025_89020_MOESM1_ESM.docx-0-Gene_Id
Genes (34): ACE2 ADGRG2 AP1S2 APOOL AR ARX BCLAF3 BMX CA5B CNKSR2 CYBB DYNLT3 EIF1AX FAM133A HDX LANCL3 MAP3K15 MAP7D2 OPHN1 PCDH11X PCYT1B PDHA1 PDK3 PHKA2 POF1B POLA1 PPP4R3C RPS6KA3 RPS6KA6 SH3KBP1 SMPX STARD8 SYTL5 YIPF6

Column: 41598_2025_89020_MOESM1_ESM.docx-1-Gene
Genes (67): ACE2 ADGRG2 AP1S2 APOO APOOL AR ARX ASB11 ASB9 BCLAF3 BMX CA5B CDKL5 CHM CNKSR2 CYBB CYLC1 DYNLT3 EFNB1 EIF1AX EIF2S3 FAM133A GRPR HDX KLHL15 KLHL34 LANCL3 MAP3K15 MAP7D2 MBTPS2 NAP1L3 OPHN1 OTC PCDH11X PCYT1B PDHA1 PDK3 PHEX PHKA2 PIGA PIR PJA1 PNPLA4 POF1B POLA1 POU3F4 PPEF1 PRRG1 PUDP RPGR RPS6KA3 RPS6KA6 RS1 SH3KBP1 SMIM30 SMPX SMS SRPX STARD8 STS SYTL5 VEGFD XK YIPF6 ZFX ZNF711 ZRSR2

Column: 41598_2025_89020_MOESM1_ESM.docx-3-Gene
Genes (17): ACE ACE2 ALG13 APOO APOOL ASB9 CYLC2 EFNB1 FUNDC1 GRPR OTC PDK3 PIR POF1B SMS SYAP1 ZRSR2
